Paper: PMC3720913
Source: Rummagene, which extracts columns of genes from supplementary tables. Genes are given as human symbols even where the study used another organism, and not in the table's order.

Column: pone.0070269.s003.xlsx-Sheet1-Gene_Symbol
Caption: the UnitProtKB/Swiss-Prot Accession Numbers of the analytes to the Entrez Gene IDs/HUGO Gene Symbols (**Table S1**)  Annotation information for the original 190 proteins in RBM Human DiscoveryMap panel (v.1.0). Three columns, “LOGTRANS”, “Tested”, and “Identified”, indicate if analytes were log-transformed, which associations were investigated, and which associations were identified as significant in the ADNI cohort, respectively. The last column, “Replicated”, indicates which associations were significantly replicated in the IMAS cohort.(XLSX)  Click here for additional data file
Genes (182): MMP10 CXCL9 LEP AXL CCL4 CLU IL2 IL7 CD40LG TNF FTH1 SERPINE1 CEACAM5 PRL SERPINA3 ADIPOQ CRP CCL13 TF TNFRSF10C SHBG SOD1 IFNG SERPINA1 IL15 S100B PAPPA APOB EREG APOA2 AGRP ACE CCN2 AGT FSHB TNC PGF AHSG CKM MMP3 CCL7 POMC EGF GH1 IL13 FGA CCL22 CCL1 IL1B CD40 CCL16 IL6 LHB CCL3 CXCL10 MMP9 HGF EPO CCL20 XCL1 CKB ANGPT2 FGB HBEGF FTL S100A12 CCL5 THBD THPO MMP1 TGFB3 HSPD1 CCL18 CCL25 APOD IL25 IL1A PYY SORT1 CALB1 CNTF CCL23 IL16 GCG IL6R LTA TFF3 HAVCR1 PDGFB APOH CCL11 AMBP MB APOE VEGFA APOC3 KLK3 MMP2 MMP7 CGA EGFR CSF1 HP FABP3 SERPINA7 LPA BMP6 IL1RN RETN FGF2 FASLG SPP1 NPPB BDNF CCL2 CSF2 CXCL5 IGF1 CRH F3 CD5L EDN1 APOA1 VTN THBS1 ICAM1 MIF CST3 C3 SCT MUC16 CSF3 IL12A FAS CHGA IGFBP2 CXCL13 FGF4 BTC KITLG SELE AREG OLR1 TGFA IL5 LCN2 APCS CCL26 NRCAM IL12B TIMP1 B2M APOA4 IL3 AFP AGER PPY CXCL1 NGF VCAM1 TTR CALCA GOT1 APOC1 IL11 IL10 CXCL8 PROS1 TSHB INS NAA15 UMOD F7 IL4 A2M FGG VWF GSTA1 MPO IL18 CCL8 ACP3

Column: pone.0070269.s005.xlsx-2_44E-5-Gene
Caption: investigated the effect of individual markers in each gene on corresponding plasma protein levels. **Table S3**  List of all significant (uncorrected p<2.44×10−5) associations in the ADNI cohort. The associations are sorted by chromosome and chromosomal location of each SNP. Percent of total variation explained by individual SNPs (R2 SNP) while adjusting for the effect of covariates is shown. R2 SNP is defined as follows: R2 SNP is defined as follows: R2 SNP = adjusted R2 of model with SNP and covariates – adjusted R2 of model with covariates.(XLSX)  Click here for additional data file
Genes (26): AFP UMOD CCL23 ACE APOA4 SERPINA1 APOH LPA FAS AGT EGFR CST3 GSTA1 AHSG SERPINA7 CCL18 CCL8 ICAM1 CD5L CD40 IL16 NRCAM IL6R APOE F7 CCL16

Column: pone.0070269.s006.xlsx-0_05-Gene
Caption: of the genetic model, tested in the ADNI cohort. This analysis replicated 50 associations (**Table S4**)  List of all replicated (uncorrected p<0.05) associations in the IMAS cohort. The associations are sorted by chromosome and chromosomal location of each SNP. Percent of total variation explained by individual SNPs (R2 SNP) while adjusting for the effect of covariates is shown. R2 SNP is defined as follows: R2 SNP = adjusted R2 of model with SNP and covariates – adjusted R2 of model with covariates.(XLSX)  Click here for additional data file
Genes (11): APOH ACE APOA4 CD5L IL6R CCL18 AHSG CD40 CCL16 IL16 F7
